Paper: PMC3723701
Gene lists read by software from the paper's tables and supplementary files (Rummagene). Names were converted to human gene symbols, whatever the organism studied; row order is not kept.

Column: nihms-456810.nxml--Unnamed_0
Caption: 0.05 expression patterns upon viral infection. In contrast, only a single transcriptional module, M7.35 (**Table 6**)  Transcriptional Module M7.35ANKRD22CCNA1CD163CD177CLEC5ACREB5DAAM2ECHDC3GPR84IL1R1KIAA1026LOC400793LOC401233LOC651612METTL7BMYO10OLAHORM1ORM2PCOLCE2PFKFB2SLC1A3SLC2A11SYN2TDRD9TLR2ZDHHC19
Genes (34): ADORA3, APOC2, ARNT2, BMP3, C4BPB, CD14, CHST6, CXCL6, DCANP1, GPBAR1, GPR84, HAMP, HNMT, IL18, KCNJ10, LAMP5, MFAP5, MPEG1, MYEOV, NDP, OLR1, PDCD1LG2, PDPN, PRSS50, PTGES, S100A8, S100A9, SEMA3A, SIRPB2, SIRPD, SYT15, THBS1, TREML4, XCR1

Column: nihms-456810.nxml--Symbol
Genes (23): ANKRD22, CCNA1, CD163, CD177, CLEC5A, CREB5, DAAM2, ECHDC3, GPR84, IL1R1, MYO10, OLAH, ORM1, ORM2, PCOLCE2, PFKFB2, SLC1A3, SLC2A11, SYN2, TDRD9, TLR2, TMT1B, ZDHHC19
